Paper: PMC10831333
Gene lists read by software from the paper's tables and supplementary files (Rummagene). Names were converted to human gene symbols, whatever the organism studied; row order is not kept.

Column: mcr-23-0153_dataset_4_suppsd4.xlsx-prism_func_driv_PTM_with_prob_f-GENE
Genes (432): GAPDH ID3 KDR ERAL1 ETV6 POLH RUNX1 BTG1 GATA1 TSC1 EGLN2 PIK3CG KRT8 RAD54L FOXL2 RIPK1 STAT3 SORBS2 ENDOG SMAD3 CHRM2 CASP3 EIF5A AXL GAB1 SLFN11 MAP2K4 PPP1R3A WTAP U2AF1 EZH2 ZFP36L1 CDK9 ERBB2 CTNNB1 RASSF1 IBTK CHFR SLC12A1 MAPK3 TCF4 KIT TTN RAF1 CLDN1 HCN1 SPTA1 RAD51 MME MAPK8 FAS ABL1 ERBB3 SLC6A3 WIPF1 FH MCAM TP53 CD247 TRPC4 CDK2 CETN1 ETV1 PDPK1 METTL14 DBF4 FLT4 MAPKAPK3 MAP2K2 EEF1A1 KIR3DL1 RAB4A ARAF S100A4 BRIP1 CRTC2 GUCA1B CHEK2 CBLB PIK3C3 HSPB8 RRN3 PRKCE VTN WAS CKAP2 PPARG EGFR TFAM NINL BHLHE40 CCND1 KCNJ12 TP73 FANCD2 PDHA2 HSP90AB1 MEP1B DYRK1A EYA1 EPAS1 SPTBN1 PACSIN1 ZBTB7B KRT19 AKT1 GSK3B SLC14A2 NOS1 RGS18 NR3C1 CAMKK1 MYCN MEN1 GPS2 POLB MAP4K1 LIN28B EIF4A2 CEBPA SLC6A4 FGF2 ERG PIM1 ADRB2 TMOD1 CARD11 NTRK3 H3-3A INSIG1 GRK4 MUS81 WWTR1 IRS1 MYL12A MAX OPRK1 ZFYVE19 SACK1G BDKRB2 MTOR GJA4 FGFR4 PLCB1 IGFBP3 PIK3R1 HEXIM2 KCNK9 PAK2 FLT3 GJA1 TNK2 AURKB PDGFRB HNRNPK ERRFI1 GRK1 BCLAF1 GFPT1 DAB2 GABRB2 RPS6KB2 CIC ATG16L1 MEF2A CASP8 RAC1 MISP KRT6A FGFR1 MFF SPOP SYK GIT1 CDKN2A FGFR3 CBL SERPINB5 AQP9 PDE11A SLC10A2 TNS1 CFLAR SP3 FFAR4 SLC9A1 FPR2 KCNMA1 MRE11 LEF1 ARHGEF7 ATG9A ANAPC1 ALK GATA2 MAPKAPK2 HLA-DRA LIN9 BAP1 H2AX NDUFV1 CASR OSBP NCOR1 NTRK1 GRIA2 EWSR1 MYOD1 GABRB3 DLG4 DLC1 KLC2 CDC27 KRT18 SIAH2 PAK5 IL24 APEX1 SRC CENPA MYC HSP90AA1 CDKN1B BARD1 STK4 LRP2 CDH1 HLA-B GNAI2 USP8 GNA13 CGAS RHO FGFR2 MDM2 ACVR1 KCNA4 BRCA1 GP1BA HRAS GRM7 APC MAP2K1 GLI1 SYT4 SUGT1 PNKD BDNF TOR1AIP1 DRD2 TBC1D7 MDM4 NFE2L2 OPRL1 STK11 TGFBR2 CFTR DNER RIMBP2 ATXN3 MAGEA11 MYLK MET BRAF NR4A2 STAT5B SMAD4 POU2F1 PEBP1 CNR1 GRIN2A OTC FCRL3 ENOSF1 E2F1 EPRS1 GABRB1 PTH1R ASGR2 CDIN1 RHOA FPR1 GRK7 FGF23 DCX STXBP5L RET FOXM1 RCAN1 TAF10 EDC3 IRF5 FADD CENPU MAP2K3 SET DAG1 DMTN TSPYL5 NPM1 IRF8 MALT1 SLC12A3 RPS6KA3 BCL2 YY1 DYNLRB1 KRAS TNNI3 CDK5 PPARGC1A HRH1 NRAS APLNR TADA3 HNF4A PARP1 RPTOR FOXG1 RAD52 IMMT ETV5 NYAP2 GLI3 PRKD1 HCN2 SMAD2 SPP1 FOXO1 PTPN18 FBXW7 H1-4 DDX3X EP300 NOS3 GRIA1 MAVS TIAM1 ATF2 PRKN TGFBR1 PAK6 PIK3CB MBD3 LAT TRPC1 WASF3 AKT3 MLH1 THRB CUX1 AMPH CCND2 NLGN4X KEAP1 NSFL1C PTPN11 SLC3A2 H1-2 PLIN3 OPRM1 GNA11 CYLD ESR1 SERPINF1 SF3B1 ITGB2 PTEN APOBEC3G RALBP1 CACNA1C BID DVL2 PLK1 SSTR5 FOXA1 LATS1 SNX8 P2RY1 ERBB4 PDK1 VHL MPL IKBKE IL2RB CSF1R ARID1A AQP4 PANX1 PLA2G4A ANXA2 NFYA ASIC2 PTPRT KLF5 DDR2 COP1 SCN1A HASPIN KCNMB4 LPAR1 FANCA NRG1 SCNN1A EIF4G2 BSG TP63 PROM1 CUL3 PFN1 KALRN GATA3 IKBKB NDFIP2 AGTR1 CCND3 EPHA3 FGF14 EIF3F SCN5A IRF4 CD28 FZD6 ARHGAP19 GAREM1 ARHGAP35 KCNA5 PSTPIP2 RB1 MTF1 CXCR4 PLCG2
